Paper: PMC11068965
Gene lists read by software from the paper's tables and supplementary files (Rummagene). Names were converted to human gene symbols, whatever the organism studied; row order is not kept.

Column: main.nxml-Table_2-Gene_name
Genes (10): AOC1, CERS2, CLPX, DPM3, RHOC, SAFB2, SERPINF1, SLC44A2, TBL1XR1, TOMM34
